Paper: PMC10241071
Gene lists read by software from the paper's tables and supplementary files (Rummagene). Names were converted to human gene symbols, whatever the organism studied; row order is not kept.

Column: Table3.xlsx-HE_SNPs-Unnamed_6
Caption: Click here for additional data file
Genes (8): SLCO1B1, IFNL4, CYP2B6, ABCG2, VKORC1, DPYD, NUDT15, CYP4F2

Column: Table3.xlsx-HGMD-ClinVar_14_known_variants-Unnamed_6
Caption: Click here for additional data file
Genes (20): CYP2E1, NAT2, ABCB1, F5, CYP4F2, TXNRD2, SLCO1B1, BRCA1, CYP2C19, KCNJ11, CYP2C9, VKORC1, PTGIS, DRD2, COMT, ABCG2, RYR1, ALOX5, SCN5A, NQO1

Column: Table3.xlsx-Novel_31_variants-Unnamed_6
Caption: Click here for additional data file
Genes (22): ADH1A, CYP3A5, ABCG2, SLC22A1, F5, HMGCR, GSTP1, CYP2B6, RUNDC3B, CYP2C9, RYR1, ADH1B, CYP3A4, CFTR, ALK, SCN5A, NQO1, ALDH1A1, PTGS2, NAT2, CYP2D6, TYMS

Column: Table3.xlsx-Predicted_delet_16_variants-Unnamed_7
Caption: Click here for additional data file
Genes (13): SLC22A1, BCR, EGFR, CYP1A2, DRD2, CYP2A13, F5, ENOSF1, DPYD, HMGCR, HLA-B, PTGIS, BRAF

Column: fphar-14-1180640.pdf-7-Unnamed_1
Genes (21): ADH1A, NQO1, F5, ADH1B, RUNDC3B, CYP3A4, SCN5A, SLC22A1, CYP2C9, GSTP1, RYR1, CFTR, CYP2D6, CYP3A5, PTGS2, TYMS, NAT2, HMGCR, CYP2B6, ALDH1A1, ABCG2
